Gene lists read by software from the paper's tables and supplementary files (Rummagene). Names were converted to human gene symbols, whatever the organism studied; row order is not kept.

Genes (30): CYP19A1, CYP1A1, CYP1A2, CYP1B1, CYP21A2, CYP26A1, CYP2A13, CYP2A6, CYP2B6, CYP2C19, CYP2C8, CYP2C9, CYP2D6, CYP2E1, CYP2F1, CYP2J2, CYP2R1, CYP2S1, CYP2W1, CYP3A4, CYP3A43, CYP3A5, CYP3A7, CYP4A11, CYP4A22, CYP4B1, CYP4F2, POR, PTGIS, TBXAS1
Column: 1479-7364-4-4-278.nxml--Gene
Caption: the nomenclature for polymorphic alleles of 29 CYP enzymes and NADPH cytochrome P450 oxidoreductase (POR)[**1**]  Polymorphic genes covered on the CYP-allele websiteCYP1A1CYP1A2CYP1B1CYP2A6CYP2A13CYP2B6CYP2C8CYP2C9CYP2C19CYP2D6CYP2E1CYP2F1CYP2J2CYP2R1CYP2S1CYP2W1CYP3A4CYP3A5CYP3A7CYP3A43CYP4A11CYP4A22CYP4B1CYP4F2CYP5A1CYP8A1CYP19A1CYP21A2CYP26A1POR

Paper: PMC3525213
